Source: Rummagene, which extracts columns of genes from supplementary tables. Genes are given as human symbols even where the study used another organism, and not in the table's order.

Genes (10): ACTB, BPIFB1, CCL18, CXCL9, CXCR2, GAPDH, IL33, KIR2DL4, NRP2, S100P
Column: 1414-431X-bjmbr-57-e14345.nxml-Table_1-Primer

Paper: PMC11484353
